Paper: PMC8834522
Source: Rummagene, which extracts columns of genes from supplementary tables. Genes are given as human symbols even where the study used another organism, and not in the table's order.

Column: cells-11-00452.nxml--Targets
Caption: levels in RASFs and what are they targeting are presented in Table 3 and **Table 4**  List of decreased levels of miRNA in RASFs with their targeted genes [8]BTRC, IRAK4, TAK1, TBX5TRAF2ASK1, TXNIPCyr61IKK- α, TAB2, TAB3FSTL1, NF-κB pathway, TR4 pathwaySTAT3BAFFXIAPCDK2, MCP1CXCL12SCDF1, Sirtuin1ADAM10, DNMT1CEMIPCaveolin 1RB1ATF2SOX5Wnt/FZD8OPNAKT2
Genes (11): RB1 ATF2 TNFSF13B TRAF2 CEMIP SOX5 CXCL12 STAT3 SPP1 AKT2 XIAP
